Paper: PMC8215672
Gene lists read by software from the paper's tables and supplementary files (Rummagene). Names were converted to human gene symbols, whatever the organism studied; row order is not kept.

Column: DataSheet_6.xlsx-Table_S2-Unnamed_1; DataSheet_6.xlsx-Table_S4-Table_S4_Survival_analysis_results_of_snoRNAs_co-expression_PCGs
Caption: that are markedly connected with the clinical outcome of LGG ( Figure 1 and **Table S1**)  Click here for additional data file
Genes (872): AADAT, ABCG8, ABHD16A, ABHD18, ABLIM1, ACAD11, ACE2, ACSBG2, ADAM11, ADAM33, ADCY6, ADHFE1, ADIPOR2, AFDN, AGAP4, AGAP5, AGAP6, AHCTF1, AKAIN1, AKAP9, AKR1C3, AKR7A2, ALDH2, ALDH6A1, ALDOC, ALOX12, AMER2, ANGEL1, ANGEL2, ANGPT4, ANKAR, ANKDD1B, ANKHD1, ANKRA2, ANKRD24, ANKRD26, ANKRD30B, ANKRD36, ANKRD36B, ANKRD36C, ANKRD42, ANKRD61, ANO8, AP2S1, AP3B2, APBB3, APEX2, APH1A, APOBEC2, APPL2, ARGLU1, ARHGAP32, ARHGEF33, ARK2C, ARL13A, ARMC12, ARMCX4, ARPC2, ARPC4, ARPC4-TTLL3, ARPP21, ASB16, ASCC1, ASCL5, ASF1A, ASIC1, ATAD2B, ATAT1, ATG13, ATM, ATP2B3, ATP5PB, ATP6V0B, ATP9A, B4GALT2, BAZ2A, BAZ2B, BBS1, BBS2, BCAP31, BCL7A, BCLAF3, BDP1, BICRAL, BIRC6, BIVM, BLTP1, BMP2, BOD1L1, BPTF, BRD1, BRD8, BRK1, BRSK2, BRWD1, BRWD3, BSN, BTAF1, BZW1, C10orf62, C10orf95, C11orf42, C15orf62, C20orf204, C2orf92, C6orf58, CACNA1A, CACNA1B, CACNA1I, CACNB1, CACNB4, CACNG4, CALCOCO1, CALCOCO2, CAMSAP3, CAMTA2, CAPNS1, CARF, CARMIL3, CASKIN1, CASTOR1, CATSPER2, CCDC14, CCDC144A, CCDC160, CCDC180, CCDC39, CCDC66, CCDC93, CCN4, CCNB3, CCNI2, CCNT2, CCT6A, CD160, CD300LG, CDH20, CDH26, CDHR1, CDK5R1, CECR2, CELSR3, CEP290, CEP295, CEP350, CEP44, CGN, CHCHD2, CHD2, CHD3, CHD6, CHD7, CHD9, CHIC1, CHMP4B, CHST15, CKMT1B, CLEC16A, CLK4, CLTCL1, CMKLR2, CMTM6, COA5, COL11A2, COMMD1, COMMD7, COPB1, COPB2, COX6A1, COX6B1, CPE, CPEB3, CPLANE1, CPLX1, CPNE9, CRAMP1, CREBZF, CSAD, CSDC2, CSMD3, CSRNP3, CTC1, CTIF, CTTNBP2, CYP2D6, CYP3A7, CYTH1, DCAF8, DCDC2, DCDC2B, DCX, DDHD2, DDX17, DDX39B, DDX47, DGCR6, DGKD, DGKQ, DIDO1, DIP2A, DLG4, DLG5, DLGAP1, DMAC2, DMAC2L, DMXL2, DNAH1, DNAI3, DNAJB7, DNAJC27, DNAJC5G, DNAJC8, DNASE1, DNM3, DNMT3A, DOCK3, DOP1A, DPH1, DSCAML1, DST, DTHD1, EBF4, EBLN2, EBNA1BP2, EDRF1, EFS, EGFR, EGLN1, EIF2B3, EIF3I, EIF3K, EIF4A1, ELFN2, ELP1, ENHO, ENTPD4, EP300, EP400, EPHX1, EPX, ERI2, ERI3, ERICH6B, ERVW-1, ETNPPL, EZH1, F5, FAM107A, FAM110B, FAM120A, FAM133A, FAM149B1, FAM153A, FAM186B, FAM209A, FBXO38, FBXO41, FBXO9, FBXW10, FCHSD2, FGD1, FGF9, FIMP1, FLVCR1, FNBP4, FNDC7, FNIP1, FOXA1, FOXO4, FPGT-TNNI3K, FRS3, GABPB2, GALM, GALNT3, GCLC, GCNT7, GDAP1, GK5, GLB1, GLRB, GLS2, GNB5, GNS, GOLGA1, GOLGA6L10, GON4L, GP6, GPATCH8, GPKOW, GPLD1, GPR173, GPR75-ASB3, GPSM1, GRAMD2B, GREB1L, GRIA2, GRID2IP, GRIK2, GRIN1, GRIPAP1, GTF3A, HAT1, HCN3, HDAC4, HDAC6, HECTD4, HERC1, HLF, HOGA1, HOOK3, HPS4, HPS6, HSD17B1, HUS1, HYCC2, HYPK, ICMT, ID1, IFT57, IKZF5, IL17D, IL9, IMPG1, INO80D, INPP5B, INPP5J, INTS2, INTS3, INTU, IQCH, IRAG1, JAKMIP2, JMJD7, JMJD7-PLA2G4B, JPH4, KBTBD11, KCNC3, KCNH8, KCNK4, KCNMB3, KCNT1, KCNT2, KDM3A, KIAA0408, KIAA1671, KIAA2012, KIF13A, KIF27, KIF3A, KIF3C, KIF6, KIFC2, KIZ, KLC2, KLF15, KLF9, KLHDC1, KLRC3, KMT2C, KMT2D, KRABD2, KRABD5, KSR1, KYAT1, L3MBTL1, LAMTOR5, LANCL2, LBX2, LCOR, LDHD, LENG8, LHX5, LIFR, LMTK2, LPCAT4, LRCH3, LRIT2, LRRC1, LRRC37B, LRRC75B, LRRC8A, LRRN1, LSM10, LSM4, LTN1, LUC7L3, LY6G5B, LZTS3, MADD, MAOA, MAP3K12, MAP4K5, MAPK8IP3, MAPKBP1, MARCKS, MARVELD3, MASP2, MAST1, MATCAP1, MATR3, MAU2, MBD5, MBOAT2, MCF2L2, MCM3AP, MDN1, MED23, MED8, MERTK, METAP1D, MEX3B, MICAL3, MICOS10, MICU3, MKRN2OS, MLLT6, MMUT, MON2, MOSMO, MRNIP, MRO, MRPL10, MRPL20, MRPS12, MRPS15, MRPS17, MRPS28, MRTO4, MT1X, MTG1, MTHFD2, MTMR4, MTR, MXI1, MYCBP2, MYO15A, MYO5A, MYSM1, MYT1, MYT1L, N4BP2L2, NAA11, NALF1, NAV1, NBEA, NBEAL1, NBPF11, NBPF12, NBPF9, NCBP3, NCR3LG1, NCSTN, NDRG2, NDUFS5, NEURL4, NFATC2IP, NIPSNAP2, NISCH, NKTR, NLGN2, NR2C2, NSD3, NT5C2, NUDC, NUDT13, NUDT6, NUTF2, NYAP1, OAZ1, OGT, OLIG1, ORMDL2, OSBPL11, OSCP1, PAN2, PAN3, PAPLN, PARD3, PARK7, PARP4, PARP6, PATZ1, PCDHB1, PCGF3, PCSK7, PDC, PDCD6IP, PDE2A, PDE6C, PDP2, PDPK1, PDZD4, PDZD7, PEF1, PHC3, PHF7, PHYHD1, PIKFYVE, PITPNM2, PKD1, PLPPR1, PLXNB3, PNISR, POGZ, POLI, POLK, POLR2F, POLR2I, PON1, POP4, PPARA, PPCS, PPFIA3, PPFIA4, PPIA, PPIH, PPIP5K1, PPM1B, PPP1CA, PPP1R3E, PPWD1, PRKAG2, PRKCE, PRKX, PRLHR, PROX2, PRPF38B, PRPF39, PRPF40B, PRR3, PRSS51, PRSS53, PSENEN, PSMA5, PSMA7, PSMB2, PSMB3, PSMB6, PSMC4, PSMD8, PSPH, PSTK, PTGR2, PTPN4, PUS7L, PVRIG, RAB10, RAB41, RAD52, RALGPS1, RANBP10, RANBP17, RAPGEFL1, RASA2, RASSF4, RB1, RBBP6, RBFOX2, RBL2, RBM14-RBM4, RBM25, RBM26, RBM33, RBM4B, RBM5, RCOR3, RELCH, RELL2, REPS1, REV1, RFX3, RGCC, RGL4, RGMB, RGR, RGS22, RHOB, RHOF, RIC3, RICTOR, RIDA, RILPL2, RIMS2, RLIG1, RNF123, RNF141, RNF31, RNPC3, RPAIN, RPN1, RRAGC, RSKR, RSRP1, RTCB, RTEL1, RTP5, RUSC2, RUSF1, RXFP4, RXRA, SCAI, SCAMP5, SCART1, SCML2, SCN1A, SCN8A, SDHAF1, SDHB, SEC24C, SEC61G, SECISBP2, SELENOF, SELL, SENP5, SENP7, SESN1, SETD6, SETDB1, SF1, SF3B1, SFPQ, SGIP1, SH3BGRL3, SH3YL1, SHANK1, SHANK3, SHD, SHPRH, SLC14A1, SLC16A9, SLC22A10, SLC24A4, SLC25A12, SLC25A16, SLC25A18, SLC25A27, SLC25A36, SLC25A48, SLC26A1, SLC26A5, SLC29A2, SLC2A11, SLC30A6, SLC34A3, SLC39A1, SLC39A11, SLC4A10, SLC8A3, SLC9A3, SLF2, SLITRK5, SMAD9, SMG1, SMIM12, SMIM17, SMIM18, SNAP91, SNAPC2, SNAPIN, SNRPC, SNRPD2, SNTG1, SNX15, SNX17, SNX32, SON, SOX8, SPARC, SPARCL1, SPATA25, SPATS2L, SPDYE1, SPDYE2, SPDYE5, SPIN3, SPINK13, SPIRE2, SPPL2C, SPTBN4, SREBF1, SREK1, SRRM1, SRRM2, SRRM4, SRSF11, SRSF5, SRSF6, SS18L1, SSU72, ST3GAL3, STAG3, STAT3, STH, STIMATE-MUSTN1, STOM, STRC, STX1B, STXBP1, SULT1C4, SUMO1, SUN1, SUPT7L, SVBP, SYBU, SYNGAP1, SYTL4, SZT2, TAF5L, TAFA5, TAOK3, TARBP1, TAS2R10, TAS2R19, TAS2R31, TAS2R5, TBC1D24, TBC1D32, TBCB, TBCK, TBKBP1, TCERG1, TECTA, TET2, TEX22, TEX261, THAP6, THRA, TIA1, TIAL1, TIMM23B, TIMP4, TLCD4-RWDD3, TMEM145, TMEM147, TMEM161B, TMEM179B, TMEM222, TMEM50A, TMEM53, TMOD3, TNK2, TNRC6A, TOMM22, TOP3B, TRAM1, TRAPPC6B, TRIB3, TRIM17, TRIM3, TRIM52, TRIM66, TRMT10B, TRMT13, TRO, TRPC1, TRPV1, TSC1, TSC2, TSC22D1, TSPO2, TSPOAP1, TSPYL2, TSSK3, TSSK4, TSTD2, TTBK1, TTC14, TTC17, TTC31, TTLL3, TUB, TUBE1, TUBG2, TUBGCP6, TWF2, TXN, TXNDC12, TYSND1, U2SURP, UBAP1L, UBE2M, UBN2, UBR2, ULK1, UNC13A, UNC5A, UNC79, UNKL, UQCRFS1, UROD, USH1C, USP45, USP49, USP54, UVSSA, VAMP4, VMAC, VPS13C, VPS36, VWA3B, VWA5B2, WDFY2, WDR17, WDR73, WDR97, WNT10A, WSB1, WWOX, XKR7, XRN1, YAF2, YIF1B, YPEL3, YTHDC2, ZBED5, ZBTB25, ZBTB37, ZC3H6, ZC3H8, ZCCHC14, ZCCHC17, ZCCHC24, ZDHHC22, ZFC3H1, ZFP37, ZFP62, ZFYVE16, ZMAT1, ZMIZ1, ZNF117, ZNF169, ZNF177, ZNF195, ZNF23, ZNF236, ZNF248, ZNF25, ZNF275, ZNF276, ZNF292, ZNF300, ZNF333, ZNF337, ZNF354B, ZNF382, ZNF397, ZNF441, ZNF474, ZNF491, ZNF493, ZNF514, ZNF518A, ZNF519, ZNF540, ZNF555, ZNF559-ZNF177, ZNF70, ZNF711, ZNF713, ZNF737, ZNF74, ZNF75D, ZNF821, ZNF84, ZNF844, ZNF852, ZNF891, ZSCAN2, ZSCAN23, ZSCAN32, ZSWIM8, ZZEF1

Column: DataSheet_6.xlsx-Table_S7-Table_S7_DEGs_between_high-risk_and_low-risk_phenotypes
Caption: that are markedly connected with the clinical outcome of LGG ( Figure 1 and **Table S1**)  Click here for additional data file
Genes (1303): ABCA13, ABCA4, ABCB11, ABCB5, ABCC3, ABCC8, ACADL, ACOT12, ACSS3, ACTG2, ACTN1, ADAM12, ADAM19, ADAM33, ADAMTS16, ADAMTS18, ADAMTS3, ADAMTS7, ADGB, ADGRD2, ADGRE1, ADGRE2, ADGRG2, ADGRG5, ADH1A, ADH4, ADIG, ADM2, ADTRP, AEBP1, AFP, AGBL2, AGR3, AGTR1, AGXT, AGXT2, AK7, AKAP14, AKR1D1, ALAS2, ALDH1A3, ALDH3A1, ALOX12B, ALOX15, ALX1, ALX4, AMBP, AMER3, AMIGO2, ANGPT1, ANGPTL7, ANHX, ANKK1, ANKRD1, ANKRD45, ANKRD53, ANKRD55, ANKRD66, ANKUB1, ANO9, ANXA1, ANXA2, AOX1, APCDD1L, APELA, APOA2, APOB, APOBEC3F, APOBEC4, APOC3, APOH, APOL1, APOL4, AQP1, AQP2, AQP5, ARAP3, ARHGAP11B, ARL14EPL, ARL9, ARMC3, ARSJ, ASB5, ASF1B, ASIC4, ASPG, ASPM, ASPN, ASZ1, ATOH1, ATOH8, ATP4B, AURKB, AVP, B3GNT5, B3GNT7, B4GALNT2, BANF2, BANK1, BARHL1, BARHL2, BARX1, BATF, BCAT1, BDKRB2, BEST4, BIRC5, BLK, BMP5, BPIFB1, BPIFB4, BRIP1, BTN1A1, BUB1, BUB1B, C10orf105, C10orf120, C11orf21, C11orf86, C14orf180, C14orf39, C1R, C1RL, C1S, C1orf87, C22orf15, C2CD4A, C2orf66, C3, C3orf52, C4BPA, C6, C6orf118, C6orf141, C6orf15, C7orf57, C8orf34, CA3, CABP1, CABP4, CACNA1S, CACNG2, CACNG5, CALB1, CALML5, CAPG, CAPN6, CAPSL, CARD16, CARTPT, CASP1, CASP4, CASP5, CATIP, CATSPERB, CATSPERD, CAV2, CAVIN1, CBLN2, CCDC182, CCDC190, CCDC194, CCDC33, CCDC60, CCDC8, CCDC89, CCKAR, CCL1, CCL18, CCL2, CCL20, CCL5, CCL7, CCN4, CCNA2, CCNB2, CCNO, CCR2, CCR4, CCR5, CD101, CD109, CD163, CD1A, CD2, CD248, CD274, CD300E, CD300LG, CD3D, CD3E, CD3G, CD40LG, CD48, CD5, CD58, CD70, CD74, CD80, CD8B, CD93, CD96, CDC20, CDC20B, CDC25C, CDC42BPG, CDC45, CDC6, CDCA2, CDCA8, CDHR4, CDK4, CDKN2C, CDSN, CEACAM16, CEACAM5, CEACAM6, CELSR1, CENPA, CENPE, CENPF, CENPK, CEP55, CER1, CFAP100, CFAP107, CFAP144, CFAP161, CFAP206, CFAP276, CFAP299, CFAP43, CFAP45, CFAP47, CFAP52, CFAP54, CFAP57, CFAP61, CFAP65, CFAP73, CFAP77, CFAP90, CFAP95, CFAP97D1, CFAP99, CFH, CFHR1, CFHR3, CFHR5, CFI, CGA, CHAD, CHI3L1, CHI3L2, CHODL, CHRNA1, CHRNA9, CHRNB4, CIBAR2, CIDEB, CIITA, CIMAP3, CIMIP2C, CIMIP5, CISH, CKAP2L, CLCF1, CLCNKA, CLDN19, CLDN2, CLEC12A, CLEC17A, CLEC18B, CLEC1B, CLEC5A, CLIC1, CLIC6, CLNK, CLSPN, CLVS2, CLXN, CMKLR2, CMYA5, CNGA3, CNMD, CNPY1, COL12A1, COL13A1, COL14A1, COL15A1, COL1A1, COL1A2, COL21A1, COL22A1, COL2A1, COL3A1, COL4A1, COL4A2, COL5A1, COL5A2, COL6A2, COL6A3, COL6A5, COL8A1, COL8A2, COLEC12, CORO6, CP, CPA1, CPA3, CPA4, CPA6, CPNE9, CPXM2, CPZ, CRABP1, CRB2, CRISP2, CRISP3, CROCC2, CRP, CRTAM, CRX, CRYBG1, CSAG3, CSN1S1, CST6, CSTA, CTAG2, CTHRC1, CTXN3, CWH43, CXCL10, CXCL11, CXCL14, CXCL6, CXCL8, CXCL9, CXCR3, CXCR6, CYP1B1, CYP27B1, CYP2F1, CYP4F2, CYTL1, DAW1, DBX1, DCDC2, DDIT4L, DENND2D, DEPDC1, DEPDC1B, DES, DGKK, DHH, DIRAS3, DKK1, DKKL1, DLGAP5, DLK1, DMBX1, DMRT1, DMRT3, DMRTA2, DNAAF3, DNAAF6, DNAH11, DNAH3, DNAH5, DNAH9, DNAI2, DNAI3, DNAI4, DNAJB13, DNAJC22, DOK7, DPEP1, DPP4, DPYD, DRAXIN, DRC1, DRC7, DRD3, DSG2, DTHD1, DUOXA2, DUSP9, DYDC2, DYNLT4, DYNLT5, E2F2, E2F7, E2F8, EBF3, ECEL1, ECHDC2, ECM2, EDDM3A, EDN2, EEF1AKMT3, EFCAB10, EFCAB12, EFEMP2, EFHC2, EGFR, ELF5, ELSPBP1, EMILIN2, EMILIN3, EMP3, EN1, EN2, ENO4, ENPP1, EOMES, EPCIP, EPHA8, EPHX3, EPO, EPSTI1, ERCC6L, ERP27, ESCO2, ESM1, ESPL1, ESPN, ESPNL, ETV7, EVC, EVC2, EXO1, EYA4, F13A1, F13B, F2RL1, F2RL2, F3, F5, FABP5, FADS6, FAM110C, FAM111B, FAM114A1, FAM180B, FAM181A, FAM20A, FAM216B, FAM81B, FASLG, FBLIM1, FBLN5, FBN3, FBP2, FBXO17, FBXO39, FCER1A, FCGBP, FCGR2B, FCGR3A, FERD3L, FEZF1, FGA, FGB, FGF10, FGF19, FGF3, FGF7, FGFBP1, FGFRL1, FGG, FGL2, FHAD1, FHIP1A, FKBP9, FLNC, FMOD, FN1, FNDC1, FNDC11, FNDC7, FOLR1, FOSL1, FOXA1, FOXA2, FOXB1, FOXJ1, FOXM1, FOXR2, FPR2, FPR3, FREM2, FRRS1, FSTL1, FZD6, G0S2, G6PC2, GABRB2, GABRG2, GABRR1, GAL, GALNT3, GALNT5, GALP, GAPT, GAS2L2, GAS2L3, GATA3, GATA4, GATA6, GBP1, GBP2, GBP3, GBP5, GBP6, GC, GCGR, GDF15, GDF5, GFRA3, GJA3, GJB2, GJC1, GJD2, GKN1, GLI1, GLP1R, GLRA1, GMNC, GNG12, GNLY, GOLT1A, GPR139, GPR141, GPR148, GPR15, GPR157, GPR174, GPR18, GPR31, GPR50, GPR65, GPR82, GPRC5A, GPX8, GRB14, GRIK1, GRIN3A, GRP, GSX2, GTSE1, GTSF1, GUCA1C, GUCY2C, GZMA, GZMH, GZMK, H1-3, H1-5, H2AC16, H2BC9, H3C2, H3C8, HABP2, HAMP, HAND2, HAO1, HASPIN, HDC, HFE, HGD, HGF, HJURP, HLA-DMB, HLA-DOA, HLA-DPA1, HLA-DPB1, HLA-DQA1, HLA-DQA2, HLA-DQB1, HLA-DQB2, HLA-DRA, HLA-DRB1, HLA-DRB5, HMCN2, HMGA2, HMGCS2, HOATZ, HORMAD2, HOXA1, HOXA10, HOXA11, HOXA2, HOXA3, HOXA4, HOXA5, HOXA6, HOXA7, HOXA9, HOXB13, HOXB2, HOXB3, HOXB4, HOXB5, HOXB6, HOXB7, HOXB8, HOXB9, HOXC10, HOXC11, HOXC12, HOXC13, HOXC4, HOXC5, HOXC6, HOXC8, HOXC9, HOXD10, HOXD11, HOXD12, HOXD13, HOXD9, HP, HPD, HS3ST3B1, HSPB6, HSPG2, HTR1A, HTR2C, HTR3B, HTRA3, HTRA4, IBSP, ICOS, ID1, IDO1, IFI30, IFI44L, IGF2, IGF2BP1, IGF2BP2, IGF2BP3, IGFBP2, IGSF23, IKZF3, IL13RA2, IL15, IL1R1, IL1RAP, IL20RA, IL26, IL2RA, IL2RB, IL31RA, IL5RA, IL6, IL9R, INA, INSL5, INSM2, IQGAP1, IQGAP2, IQGAP3, IQUB, IRS4, IRX4, IRX5, ISL1, ISL2, ITGA3, ITGB3, ITGBL1, ITIH1, ITIH6, ITK, ITLN2, ITPRID1, JHY, KCNE5, KCNIP2, KCNJ11, KCNJ13, KCNK5, KCNN4, KCNS1, KCNS2, KDELR3, KERA, KIAA0040, KIAA2012, KIF14, KIF18A, KIF20A, KIF23, KIF2C, KIF4A, KIFC1, KIR2DL4, KISS1, KL, KLF17, KLHDC7A, KLHDC7B, KLHDC8A, KLK11, KNL1, KPNA7, KRT14, KRT18, KRT4, KRT6A, KRT6B, KRT6C, KRT75, KRT79, KRT8, KRT80, KRT84, KRT9, KRTDAP, KYNU, L1CAM, LAIR2, LAMB1, LAMC1, LAMP3, LARGE2, LATS2, LAX1, LBX1, LCK, LCN9, LCTL, LDLRAD2, LGALS13, LGALS3, LGALS7B, LGALS9B, LGALS9C, LGI2, LGR6, LGSN, LHX3, LHX5, LHX8, LIF, LIPF, LMX1B, LOC102723475, LOX, LOXL1, LOXL4, LPIN3, LPO, LRAT, LRGUK, LRRC15, LRRC18, LRRC36, LRRC46, LRRC71, LRRC74B, LRRC9, LRRIQ1, LRRN4CL, LSP1, LTBP2, LTF, LUM, LY6G6D, LYZ, MAB21L1, MAB21L2, MAB21L4, MACC1, MAFA, MAGEA3, MAGEA6, MAGEB17, MAGEC1, MAGEC2, MAJIN, MAK, MAN1C1, MAOB, MAP1LC3C, MAP3K19, MAP3K7CL, MAPK15, MARCHF9, MARCO, MAT1A, MCHR2, MCIDAS, MCM10, MCOLN3, MCUB, MEDAG, MELK, MEOX2, MET, METTL1, MFAP2, MFAP5, MGARP, MGP, MLANA, MMP10, MMP13, MMP14, MMP19, MMP3, MMP7, MMP9, MORN3, MORN5, MOXD1, MRC2, MS4A15, MS4A2, MS4A4E, MSN, MSR1, MUC3A, MUC7, MUCL1, MUCL3, MUSK, MX1, MX2, MXRA5, MYB, MYBL2, MYBPH, MYH1, MYO1G, MYO3A, MYO5C, MYOD1, MYT1L, MYZAP, NAMPT, NCAPG, NCAPH, NDC80, NDNF, NEFM, NEIL3, NEK2, NEUROD4, NGB, NIBAN1, NID2, NKX2-1, NKX2-4, NKX2-5, NKX3-2, NKX6-1, NKX6-3, NME8, NMUR2, NNMT, NOG, NOS2, NOX4, NPAS4, NPBWR1, NPBWR2, NPNT, NPS, NPSR1, NRK, NSUN7, NTF3, NTF4, NTS, NTSR1, NUF2, NUP62CL, NUSAP1, OAS1, OAS2, OASL, OCA2, OCIAD2, OCSTAMP, OLFML1, OMP, ONECUT1, OR4A16, OR4A47, OR51E1, OR52E8, OR6B3, ORC1, ORM1, OSMR, OSR1, OSR2, OTOG, OTOR, OTOS, OTP, OTX1, OTX2, P2RX2, P2RY10, P2RY2, P2RY6, P3H2, PABPC4L, PADI1, PAPPA2, PARP15, PAX2, PAX3, PBK, PCDHB1, PCLAF, PDCD1LG2, PDE6A, PDE6H, PDGFD, PDLIM1, PDLIM4, PDPN, PHLDA2, PI15, PIMREG, PINLYP, PIP, PIPOX, PIRT, PITX1, PITX2, PKIB, PLA2G2A, PLA2G2C, PLA2G4F, PLA2G5, PLA2R1, PLAAT2, PLAC8, PLAT, PLAU, PLAUR, PLBD1, PLEK2, PLEKHA4, PLEKHG4B, PLEKHS1, PLN, PLP2, PLSCR1, PLSCR2, PMCH, PODNL1, POLQ, POSTN, PPIC, PPP1R36, PRAC2, PRAME, PRDM13, PRG4, PRICKLE3, PRLR, PRND, PRR29, PRR35, PRRX2, PRSS33, PRSS8, PSORS1C1, PSORS1C2, PTCRA, PTGER2, PTGFRN, PTPN22, PTPN7, PTPRQ, PTX3, PVALB, PYHIN1, RAB34, RAB38, RAB42, RAD54L, RARRES2, RASEF, RASSF10, RASSF6, RASSF9, RAX, RBBP8NL, RBM46, RBM47, RBP1, RD3, RDH10, RDH5, RDH8, RDM1, REG1A, REG1B, RETN, RGR, RGS16, RGS22, RHOD, RIBC2, RIPPLY3, RNASE2, RNF17, ROPN1L, ROR1, ROR2, ROS1, RRM2, RSAD2, RSPH1, RSPH4A, RTP5, RUBCNL, RUNX1, RYR3, S100A11, S100A3, S100A4, S1PR3, SAA1, SAA2, SAA2-SAA4, SACK1D, SAMD9L, SCGB1D2, SCGB2A1, SCGB3A2, SCGN, SCIN, SCN4A, SCN7A, SCNN1B, SCRT1, SDC1, SDR42E1, SDR42E2, SEC14L3, SEC14L4, SEC61G, SECTM1, SEL1L3, SELL, SELP, SEMA3A, SEMA3E, SEMG1, SEMG2, SEPTIN14, SERINC2, SERPINA1, SERPINA12, SERPINA3, SERPINA5, SERPINB2, SERPINB3, SERPINB4, SERPINE1, SERPINF1, SERPING1, SERPINH1, SERTM2, SFRP4, SFRP5, SGO1, SH2D1A, SH2D2A, SH2D4A, SHCBP1, SHISAL2B, SHOX2, SHROOM3, SIM1, SIRPG, SIT1, SIX2, SIX3, SIX6, SKA1, SKAP1, SKAP2, SLAMF1, SLAMF6, SLC10A6, SLC11A1, SLC13A2, SLC13A4, SLC14A2, SLC15A1, SLC16A12, SLC16A4, SLC18A3, SLC24A5, SLC2A10, SLC34A2, SLC47A2, SLC5A7, SLC5A9, SLC6A14, SLC6A18, SLC6A3, SLC7A10, SLC7A3, SLC9C1, SLC9C2, SLCO1B1, SLN, SMC4, SNAI1, SNTN, SNX20, SOCS1, SOCS2, SOCS3, SOD2, SOWAHB, SP100, SP5, SP8, SPAG17, SPATA17, SPATA18, SPATA3, SPATS1, SPEF1, SPINK6, SPINK8, SPMAP2, SPMIP6, SPOCD1, SPON2, SPRR1A, SPRR1B, SPRR2A, SPRR2D, SPRR2E, SPRR2G, SPRY1, SPRY4, SRPX2, SRY, SSC5D, ST6GALNAC2, STAC, STAP1, STAT4, STC1, STEAP3, STMND1, STOML3, STRA6, SULF1, SVOP, SVOPL, SYCE1, SYNC, SYT4, TACC3, TAFA3, TAGLN2, TBX1, TBX20, TBXT, TC2N, TCEA3, TCF23, TCF24, TCIM, TEAD2, TEAD3, TEAD4, TEKT1, TENT5B, TESPA1, TEX19, TEX26, TFAP2B, TFAP2C, TFCP2L1, TFF3, TFPI, TFPI2, TGFB2, TGIF1, TGM5, THBS1, THBS4, TIMD4, TIMP1, TKTL1, TLR8, TMC3, TMEM114, TMEM132D, TMEM154, TMEM171, TMEM190, TMEM212, TMEM252, TMEM270, TMEM61, TMEM71, TMEM72, TMPRSS15, TMPRSS3, TMPRSS7, TMT1B, TNC, TNFAIP6, TNFAIP8, TNFRSF11B, TNFRSF12A, TNFSF11, TNFSF14, TNNI1, TOM1L1, TOP2A, TP63, TPRG1, TPSAB1, TPSD1, TPX2, TRAT1, TREM1, TREML2, TREML4, TRH, TRIM48, TRIM61, TROAP, TRPA1, TRPM8, TRPV4, TSPAN2, TSTD1, TTC12, TTC29, TTK, TTLL10, TTR, TUBA1C, TUBA4B, TUBB6, TULP1, TWIST1, TXLNB, TYMP, UBASH3A, UBE2C, UBXN10, UCN2, UGT2B17, UGT2B7, ULBP1, ULBP3, UNC45B, UNCX, USP29, UTS2, VASN, VAV3, VCAM1, VDR, VGLL2, VGLL3, VIM, VNN2, VSTM1, VWA3A, VWA3B, VWA5B1, WDR38, WDR62, WDR72, WEE1, WFIKKN2, WNT16, WNT7B, WT1, WWTR1, XAF1, XCL2, XG, XKR7, XKR8, ZAR1, ZBP1, ZFR2, ZMYND10, ZNF474, ZNF679, ZNF683, ZNF716, ZYG11A

Column: DataSheet_6.xlsx-Table_S9-Table_S9_Survival_analysis_results_of_DEGs_between_high-risk_and_low-risk_phenotypes
Caption: that are markedly connected with the clinical outcome of LGG ( Figure 1 and **Table S1**)  Click here for additional data file
Genes (1301): ABCA13, ABCA4, ABCB11, ABCB5, ABCC3, ABCC8, ACADL, ACOT12, ACSS3, ACTG2, ACTN1, ADAM12, ADAM19, ADAM33, ADAMTS16, ADAMTS18, ADAMTS3, ADAMTS7, ADGB, ADGRD2, ADGRE1, ADGRE2, ADGRG2, ADGRG5, ADH1A, ADH4, ADIG, ADM2, ADTRP, AEBP1, AFP, AGBL2, AGR3, AGTR1, AGXT, AGXT2, AK7, AKAP14, AKR1D1, ALAS2, ALDH1A3, ALDH3A1, ALOX12B, ALOX15, ALX1, ALX4, AMBP, AMER3, AMIGO2, ANGPT1, ANGPTL7, ANHX, ANKK1, ANKRD1, ANKRD45, ANKRD53, ANKRD55, ANKRD66, ANKUB1, ANO9, ANXA1, ANXA2, AOX1, APCDD1L, APELA, APOA2, APOB, APOBEC3F, APOBEC4, APOC3, APOH, APOL1, APOL4, AQP1, AQP2, AQP5, ARAP3, ARHGAP11B, ARL14EPL, ARL9, ARMC3, ARSJ, ASB5, ASF1B, ASIC4, ASPG, ASPM, ASPN, ASZ1, ATOH1, ATOH8, ATP4B, AURKB, AVP, B3GNT5, B3GNT7, B4GALNT2, BANF2, BANK1, BARHL1, BARHL2, BARX1, BATF, BCAT1, BDKRB2, BEST4, BIRC5, BLK, BMP5, BPIFB1, BPIFB4, BRIP1, BTN1A1, BUB1, BUB1B, C10orf105, C10orf120, C11orf21, C11orf86, C14orf180, C14orf39, C1R, C1RL, C1S, C1orf87, C22orf15, C2CD4A, C2orf66, C3, C3orf52, C4BPA, C6, C6orf118, C6orf141, C6orf15, C7orf57, C8orf34, CA3, CABP1, CABP4, CACNA1S, CACNG2, CACNG5, CALB1, CALML5, CAPG, CAPN6, CAPSL, CARD16, CARTPT, CASP1, CASP4, CASP5, CATIP, CATSPERB, CATSPERD, CAV2, CAVIN1, CBLN2, CCDC182, CCDC190, CCDC194, CCDC33, CCDC60, CCDC8, CCDC89, CCKAR, CCL1, CCL18, CCL2, CCL20, CCL5, CCL7, CCN4, CCNA2, CCNB2, CCNO, CCR2, CCR4, CCR5, CD101, CD109, CD163, CD1A, CD2, CD248, CD274, CD300E, CD300LG, CD3D, CD3E, CD3G, CD40LG, CD48, CD5, CD58, CD70, CD74, CD80, CD8B, CD93, CD96, CDC20, CDC20B, CDC25C, CDC42BPG, CDC45, CDC6, CDCA2, CDCA8, CDHR4, CDK4, CDKN2C, CDSN, CEACAM16, CEACAM5, CEACAM6, CELSR1, CENPA, CENPE, CENPF, CENPK, CEP55, CER1, CFAP100, CFAP107, CFAP144, CFAP161, CFAP206, CFAP276, CFAP299, CFAP43, CFAP45, CFAP47, CFAP52, CFAP54, CFAP57, CFAP61, CFAP65, CFAP73, CFAP77, CFAP90, CFAP95, CFAP97D1, CFAP99, CFH, CFHR1, CFHR3, CFHR5, CFI, CGA, CHAD, CHI3L1, CHI3L2, CHODL, CHRNA1, CHRNA9, CHRNB4, CIBAR2, CIDEB, CIITA, CIMAP3, CIMIP2C, CIMIP5, CISH, CKAP2L, CLCF1, CLCNKA, CLDN19, CLDN2, CLEC12A, CLEC17A, CLEC18B, CLEC1B, CLEC5A, CLIC1, CLIC6, CLNK, CLSPN, CLVS2, CLXN, CMKLR2, CMYA5, CNGA3, CNMD, CNPY1, COL12A1, COL13A1, COL14A1, COL15A1, COL1A1, COL1A2, COL21A1, COL22A1, COL2A1, COL3A1, COL4A1, COL4A2, COL5A1, COL5A2, COL6A2, COL6A3, COL6A5, COL8A1, COL8A2, COLEC12, CORO6, CP, CPA1, CPA3, CPA4, CPA6, CPNE9, CPXM2, CPZ, CRABP1, CRB2, CRISP2, CRISP3, CROCC2, CRP, CRTAM, CRX, CRYBG1, CSAG3, CSN1S1, CST6, CSTA, CTAG2, CTHRC1, CTXN3, CWH43, CXCL10, CXCL11, CXCL14, CXCL6, CXCL8, CXCL9, CXCR3, CXCR6, CYP1B1, CYP27B1, CYP2F1, CYP4F2, CYTL1, DAW1, DBX1, DCDC2, DDIT4L, DENND2D, DEPDC1, DEPDC1B, DES, DGKK, DHH, DIRAS3, DKK1, DKKL1, DLGAP5, DLK1, DMBX1, DMRT1, DMRT3, DMRTA2, DNAAF3, DNAAF6, DNAH11, DNAH3, DNAH5, DNAH9, DNAI2, DNAI3, DNAI4, DNAJB13, DNAJC22, DOK7, DPEP1, DPP4, DPYD, DRAXIN, DRC1, DRC7, DRD3, DSG2, DTHD1, DUOXA2, DUSP9, DYDC2, DYNLT4, DYNLT5, E2F2, E2F7, E2F8, EBF3, ECEL1, ECHDC2, ECM2, EDDM3A, EDN2, EEF1AKMT3, EFCAB10, EFCAB12, EFEMP2, EFHC2, EGFR, ELF5, ELSPBP1, EMILIN2, EMILIN3, EMP3, EN1, EN2, ENO4, ENPP1, EOMES, EPCIP, EPHA8, EPHX3, EPO, EPSTI1, ERCC6L, ERP27, ESCO2, ESM1, ESPL1, ESPN, ESPNL, ETV7, EVC, EVC2, EXO1, EYA4, F13A1, F13B, F2RL1, F2RL2, F3, F5, FABP5, FADS6, FAM110C, FAM111B, FAM114A1, FAM180B, FAM181A, FAM20A, FAM216B, FAM81B, FASLG, FBLIM1, FBLN5, FBN3, FBP2, FBXO17, FBXO39, FCER1A, FCGBP, FCGR2B, FCGR3A, FERD3L, FEZF1, FGA, FGB, FGF10, FGF19, FGF3, FGF7, FGFBP1, FGFRL1, FGG, FGL2, FHAD1, FHIP1A, FKBP9, FLNC, FMOD, FN1, FNDC1, FNDC11, FNDC7, FOLR1, FOSL1, FOXA1, FOXA2, FOXB1, FOXJ1, FOXM1, FOXR2, FPR2, FPR3, FREM2, FRRS1, FSTL1, FZD6, G0S2, G6PC2, GABRB2, GABRG2, GABRR1, GAL, GALNT3, GALNT5, GALP, GAPT, GAS2L2, GAS2L3, GATA3, GATA4, GATA6, GBP1, GBP2, GBP3, GBP5, GBP6, GC, GCGR, GDF15, GDF5, GFRA3, GJA3, GJB2, GJC1, GJD2, GKN1, GLI1, GLP1R, GLRA1, GMNC, GNG12, GNLY, GOLT1A, GPR139, GPR141, GPR148, GPR15, GPR157, GPR174, GPR18, GPR31, GPR50, GPR65, GPR82, GPRC5A, GPX8, GRB14, GRIK1, GRIN3A, GRP, GSX2, GTSE1, GTSF1, GUCA1C, GUCY2C, GZMA, GZMH, GZMK, H1-3, H1-5, H2AC16, H2BC9, H3C2, H3C8, HABP2, HAMP, HAND2, HAO1, HASPIN, HDC, HFE, HGD, HGF, HJURP, HLA-DMB, HLA-DOA, HLA-DPA1, HLA-DPB1, HLA-DQA1, HLA-DQA2, HLA-DQB1, HLA-DQB2, HLA-DRA, HLA-DRB1, HLA-DRB5, HMCN2, HMGA2, HMGCS2, HOATZ, HORMAD2, HOXA1, HOXA10, HOXA11, HOXA2, HOXA3, HOXA4, HOXA5, HOXA6, HOXA7, HOXA9, HOXB13, HOXB2, HOXB3, HOXB4, HOXB5, HOXB6, HOXB7, HOXB8, HOXB9, HOXC10, HOXC11, HOXC12, HOXC13, HOXC4, HOXC5, HOXC6, HOXC8, HOXC9, HOXD10, HOXD11, HOXD12, HOXD13, HOXD9, HP, HPD, HS3ST3B1, HSPB6, HSPG2, HTR1A, HTR2C, HTR3B, HTRA3, HTRA4, IBSP, ICOS, ID1, IDO1, IFI30, IFI44L, IGF2, IGF2BP1, IGF2BP2, IGF2BP3, IGFBP2, IGSF23, IKZF3, IL13RA2, IL15, IL1R1, IL1RAP, IL20RA, IL26, IL2RA, IL2RB, IL31RA, IL5RA, IL6, IL9R, INA, INSL5, INSM2, IQGAP1, IQGAP2, IQGAP3, IQUB, IRS4, IRX4, IRX5, ISL1, ISL2, ITGA3, ITGB3, ITGBL1, ITIH1, ITIH6, ITK, ITLN2, ITPRID1, JHY, KCNE5, KCNIP2, KCNJ11, KCNJ13, KCNK5, KCNN4, KCNS1, KCNS2, KDELR3, KERA, KIAA0040, KIAA2012, KIF14, KIF18A, KIF20A, KIF23, KIF2C, KIF4A, KIFC1, KIR2DL4, KISS1, KL, KLF17, KLHDC7A, KLHDC7B, KLHDC8A, KLK11, KNL1, KPNA7, KRT14, KRT18, KRT4, KRT6A, KRT6B, KRT6C, KRT75, KRT79, KRT8, KRT80, KRT84, KRT9, KRTDAP, KYNU, L1CAM, LAIR2, LAMB1, LAMC1, LAMP3, LARGE2, LATS2, LAX1, LBX1, LCK, LCN9, LCTL, LDLRAD2, LGALS13, LGALS3, LGALS7B, LGALS9B, LGALS9C, LGI2, LGR6, LGSN, LHX3, LHX5, LHX8, LIF, LIPF, LMX1B, LOC102723475, LOX, LOXL1, LOXL4, LPIN3, LPO, LRAT, LRGUK, LRRC15, LRRC18, LRRC36, LRRC46, LRRC71, LRRC74B, LRRC9, LRRIQ1, LRRN4CL, LSP1, LTBP2, LTF, LUM, LY6G6D, LYZ, MAB21L1, MAB21L2, MAB21L4, MACC1, MAFA, MAGEA3, MAGEA6, MAGEB17, MAGEC1, MAGEC2, MAJIN, MAK, MAN1C1, MAOB, MAP1LC3C, MAP3K19, MAP3K7CL, MAPK15, MARCO, MAT1A, MCHR2, MCIDAS, MCM10, MCOLN3, MCUB, MEDAG, MELK, MEOX2, MET, METTL1, MFAP2, MFAP5, MGARP, MGP, MLANA, MMP10, MMP13, MMP14, MMP19, MMP3, MMP7, MMP9, MORN3, MORN5, MOXD1, MRC2, MS4A15, MS4A2, MS4A4E, MSN, MSR1, MUC3A, MUC7, MUCL1, MUCL3, MUSK, MX1, MX2, MXRA5, MYB, MYBL2, MYBPH, MYH1, MYO1G, MYO3A, MYO5C, MYOD1, MYT1L, MYZAP, NAMPT, NCAPG, NCAPH, NDC80, NDNF, NEFM, NEIL3, NEK2, NEUROD4, NGB, NIBAN1, NID2, NKX2-1, NKX2-4, NKX2-5, NKX3-2, NKX6-1, NKX6-3, NME8, NMUR2, NNMT, NOG, NOS2, NOX4, NPAS4, NPBWR1, NPBWR2, NPNT, NPS, NPSR1, NRK, NSUN7, NTF3, NTF4, NTS, NTSR1, NUF2, NUP62CL, NUSAP1, OAS1, OAS2, OASL, OCA2, OCIAD2, OCSTAMP, OLFML1, OMP, ONECUT1, OR4A16, OR4A47, OR51E1, OR52E8, OR6B3, ORC1, ORM1, OSMR, OSR1, OSR2, OTOG, OTOR, OTOS, OTP, OTX1, OTX2, P2RX2, P2RY10, P2RY2, P2RY6, P3H2, PABPC4L, PADI1, PAPPA2, PARP15, PAX2, PAX3, PBK, PCDHB1, PCLAF, PDCD1LG2, PDE6A, PDE6H, PDGFD, PDLIM1, PDLIM4, PDPN, PHLDA2, PI15, PIMREG, PINLYP, PIP, PIPOX, PIRT, PITX1, PITX2, PKIB, PLA2G2A, PLA2G2C, PLA2G4F, PLA2G5, PLA2R1, PLAAT2, PLAC8, PLAT, PLAU, PLAUR, PLBD1, PLEK2, PLEKHA4, PLEKHG4B, PLEKHS1, PLN, PLP2, PLSCR1, PLSCR2, PMCH, PODNL1, POLQ, POSTN, PPIC, PPP1R36, PRAC2, PRAME, PRDM13, PRG4, PRICKLE3, PRLR, PRND, PRR29, PRR35, PRRX2, PRSS33, PRSS8, PSORS1C1, PSORS1C2, PTCRA, PTGER2, PTGFRN, PTPN22, PTPN7, PTPRQ, PTX3, PVALB, PYHIN1, RAB34, RAB38, RAB42, RAD54L, RARRES2, RASEF, RASSF10, RASSF6, RASSF9, RAX, RBBP8NL, RBM46, RBM47, RBP1, RD3, RDH10, RDH5, RDH8, RDM1, REG1A, REG1B, RETN, RGR, RGS16, RGS22, RHOD, RIBC2, RIPPLY3, RNASE2, RNF17, ROPN1L, ROR1, ROR2, ROS1, RRM2, RSAD2, RSPH1, RSPH4A, RTP5, RUBCNL, RUNX1, RYR3, S100A11, S100A3, S100A4, S1PR3, SAA1, SAA2, SAA2-SAA4, SACK1D, SAMD9L, SCGB1D2, SCGB2A1, SCGB3A2, SCGN, SCIN, SCN4A, SCN7A, SCNN1B, SCRT1, SDC1, SDR42E1, SDR42E2, SEC14L3, SEC14L4, SEC61G, SECTM1, SEL1L3, SELL, SELP, SEMA3A, SEMA3E, SEMG1, SEMG2, SERINC2, SERPINA1, SERPINA12, SERPINA3, SERPINA5, SERPINB2, SERPINB3, SERPINB4, SERPINE1, SERPINF1, SERPING1, SERPINH1, SERTM2, SFRP4, SFRP5, SGO1, SH2D1A, SH2D2A, SH2D4A, SHCBP1, SHISAL2B, SHOX2, SHROOM3, SIM1, SIRPG, SIT1, SIX2, SIX3, SIX6, SKA1, SKAP1, SKAP2, SLAMF1, SLAMF6, SLC10A6, SLC11A1, SLC13A2, SLC13A4, SLC14A2, SLC15A1, SLC16A12, SLC16A4, SLC18A3, SLC24A5, SLC2A10, SLC34A2, SLC47A2, SLC5A7, SLC5A9, SLC6A14, SLC6A18, SLC6A3, SLC7A10, SLC7A3, SLC9C1, SLC9C2, SLCO1B1, SLN, SMC4, SNAI1, SNTN, SNX20, SOCS1, SOCS2, SOCS3, SOD2, SOWAHB, SP100, SP5, SP8, SPAG17, SPATA17, SPATA18, SPATA3, SPATS1, SPEF1, SPINK6, SPINK8, SPMAP2, SPMIP6, SPOCD1, SPON2, SPRR1A, SPRR1B, SPRR2A, SPRR2D, SPRR2E, SPRR2G, SPRY1, SPRY4, SRPX2, SRY, SSC5D, ST6GALNAC2, STAC, STAP1, STAT4, STC1, STEAP3, STMND1, STOML3, STRA6, SULF1, SVOP, SVOPL, SYCE1, SYNC, SYT4, TACC3, TAFA3, TAGLN2, TBX1, TBX20, TBXT, TC2N, TCEA3, TCF23, TCF24, TCIM, TEAD2, TEAD3, TEAD4, TEKT1, TENT5B, TESPA1, TEX19, TEX26, TFAP2B, TFAP2C, TFCP2L1, TFF3, TFPI, TFPI2, TGFB2, TGIF1, TGM5, THBS1, THBS4, TIMD4, TIMP1, TKTL1, TLR8, TMC3, TMEM114, TMEM132D, TMEM154, TMEM171, TMEM190, TMEM212, TMEM252, TMEM270, TMEM61, TMEM71, TMEM72, TMPRSS15, TMPRSS3, TMPRSS7, TMT1B, TNC, TNFAIP6, TNFAIP8, TNFRSF11B, TNFRSF12A, TNFSF11, TNFSF14, TNNI1, TOM1L1, TOP2A, TP63, TPRG1, TPSAB1, TPSD1, TPX2, TRAT1, TREM1, TREML2, TREML4, TRH, TRIM48, TRIM61, TROAP, TRPA1, TRPM8, TRPV4, TSPAN2, TSTD1, TTC12, TTC29, TTK, TTLL10, TTR, TUBA1C, TUBA4B, TUBB6, TULP1, TWIST1, TXLNB, TYMP, UBASH3A, UBE2C, UBXN10, UCN2, UGT2B17, UGT2B7, ULBP1, ULBP3, UNC45B, UNCX, USP29, UTS2, VASN, VAV3, VCAM1, VDR, VGLL2, VGLL3, VIM, VNN2, VSTM1, VWA3A, VWA3B, VWA5B1, WDR38, WDR62, WDR72, WEE1, WFIKKN2, WNT16, WNT7B, WT1, WWTR1, XAF1, XCL2, XG, XKR7, XKR8, ZAR1, ZBP1, ZFR2, ZMYND10, ZNF474, ZNF679, ZNF683, ZNF716, ZYG11A
